Paper: PMC9905709
Source: Rummagene, which extracts columns of genes from supplementary tables. Genes are given as human symbols even where the study used another organism, and not in the table's order.

Column: LSA-2022-01779_TableS1.xlsx-Table_S1-Unnamed_1
Genes (7): SRSF7, SRSF3, SRSF9, SRSF1, SRSF2, SRSF8, SRSF5
